Paper: PMC5746249
Gene lists read by software from the paper's tables and supplementary files (Rummagene). Names were converted to human gene symbols, whatever the organism studied; row order is not kept.

Column: pcbi.1005885.s008.xlsx-Munkalap1-S2_Table_LC8_binding_partners_from_PPI_databases
Caption: and association types (see Materials and Methods). Altogether, 381 LC8 interaction partners were collected (**S2 Table**)  LC8 binding partners from PPI databases.(XLSX)  Click here for additional data file
Genes (367): DYNLRB1, EPB41, SLC2A4, SSNA1, MIB1, ZMYM2, CCDC77, DDHD1, B3GALT4, PDCD10, GLUL, FAM53B, HAP1, SHMT2, MYZAP, MAST2, SHANK2, CAV1, GLUD1, DYNLT1, SFI1, MORC3, WWC1, STRN3, NFKBIA, STK26, DNAL4, SMCP, CEP57, STK24, TUBB2B, CTTNBP2NL, MDH2, MAST1, MAPRE1, RASGRP4, DNM2, TSNAX, TRAF3IP3, RPS21, DCTN1, MAPK3, ASF1B, EED, OR7C2, PFKM, DYNC2I1, STRIP1, EEF1A1, PHLDB2, AMOTL2, MAP1B, PCBP1, KRAS, PABPC1, OSGEP, SECISBP2L, EPB41L3, PHLDA3, HMGA2, CCDC28A, KDM1A, CIZ1, CACNB1, NOS1, RCOR1, GAPDH, CEP131, BCL2, PRKAR2B, PAFAH1B1, CEP72, ZHX1, GRB2, THAP10, SKAP1, RPGRIP1L, DLG2, AKAP9, IQUB, BCL2L11, TLK1, SNX3, HSP90AA1, NUMA1, PRKAR2A, RBL1, DYNC2I2, SFMBT1, INPP1, ZMYM3, LTF, HDAC2, MAD2L1, GABARAPL2, CLASP1, CEP20, FAM107B, BACH1, NRF1, RGS2, DDX3X, SDCCAG8, PCNT, TUBB4B, HLA-B, RPS3, FAM153A, NTRK1, ALDOA, DNMT1, PRKACA, CEP135, DYNC1LI1, NTRK3, CDK1, LCA5, AGGF1, MLF1, DLG4, DYNLT2B, CEP290, KRT18, OTUB1, EWSR1, MDH1, RPS5, NLN, PAN2, AMOT, MORN3, CBX3, BMF, ACTR1A, PTBP3, OFD1, DNAJB9, CSNK1A1, MTCL2, TERT, CEP70, DCTN5, TUBG1, PPP1CB, GLCCI1, PDE4DIP, CBX1, CA1, COXFA4L2, CA2, PIP, DCTN2, RAE1, CETN2, CFL1, MCM2, RAF1, UBE2K, HMMR, TUBB, DLG3, CEP76, BECN1, NF2, KANK2, DAZAP1, KIF21A, BLTP3B, STK25, IFFO2, N4BP3, FAM117B, VIM, RAB4A, XIAP, UFL1, LGALS3BP, HSPA8, ELL, IHO1, PPP2R1A, ZNF609, ADNP, ACTG1, ABCE1, TUBGCP3, STXBP5L, FBXO30, ALMS1, OTUD6A, PLK1, FAU, CLINT1, TLK2, GRIN2A, PLK4, CHUK, ESR1, ACTC1, CEP63, CSNK1E, MYO5A, TUBGCP2, GPRIN2, CREB3L2, CEP152, STRN4, HIP1R, KCNJ10, SMAD6, PC, CEP164, PCM1, MAPK8, SSX2IP, HDLBP, PIGR, HDAC6, NEK2, PARD3, POLH, DYNC1LI2, NTRK2, SPAG5, RPSA, CSNK1D, ZMYM4, DEFA1, CCP110, MEOX2, CEP41, CEP128, NEK9, PKIG, S100A4, CPAP, DNMT3A, TUBB4A, MAPK6, MAP1LC3B, TSNARE1, CUL1, DZANK1, MPO, ODF2, PFKP, TUBGCP5, DYNC1H1, DIABLO, MTPAP, TXNDC17, IQCB1, HSPH1, CEP43, MTA1, HAUS2, HOMER3, SKP1, DYNC1I2, CIMAP1A, NELFCD, FKBP3, MARK3, MTCL1, PPP2CB, GPHN, THAP8, ATMIN, CNTRL, CS, TP53BP1, IFI16, PPFIBP1, TNFRSF14, MOB4, NEDD1, YWHAG, CLIP2, NADK2, CISH, RPS2, PRKACB, DAZL, TUBA1B, MYO10, DYNC1I1, TUBA3C, SPTLC1, DPPA3, HTT, NEK6, PRKCZ, ARB2A, TUBA1A, SNCG, PKIB, DAZ1, KNSTRN, DYRK1B, SNCA, DCTN3, BMI1, YWHAE, CD44, WDR90, PKIA, MTR, LDHA, COPS5, DLGAP1, MASTL, GSK3B, CEP78, CDK5RAP2, ACTB, ZMYND11, SPAG8, SHROOM3, SLC25A10, ZNF354A, DSP, BCAS1, GRIN3A, GOLGB1, NEK7, CHD6, ME2, RACK1, TUBG2, CCDC18, STRN, GNL3L, NDE1, RNF214, KANK1, NINL, TUBGCP4, PAX6, TPR, TOMM20, CEP192, NME1, SHROOM1, FBXO38, PPP2R2B, CKAP5, JUP, PPP2CA, TUBGCP6, ACTA1, DNM3, NOVA1, TRPS1, GABARAPL1, EML3, DCAF7, SUMO2, RASGRP3, HMBOX1, RCOR3, DYRK1A, AMBRA1, PAK1, TUBA4A, SACK1D, CEP250, BCL2L1

Column: pcbi.1005885.s009.xlsx-Sheet1-Unnamed_1
Caption: these complementary information, the number of interaction partners of LC8 could be practically doubled (**S3 Table**)  High confidence prediction set for LC8 binding motifs.(XLSX)  Click here for additional data file
Genes (60): PDZD7, PSORS1C1, AMOTL2, JADE2, DAXX, TRAF3IP3, CIZ1, CDR2, PCBP1, MAST1, WWC3, DYNC2I1, THAP10, TP53BP1, IFFO1, DSP, RNF214, ZMYM4, RASGRP4, GLCCI1, SECISBP2L, HOMER3, WWC2, ATMIN, AKAP9, FAM117A, SPATA7, MTCL2, ZMYM2, ATXN2, ZNF490, TUBGCP5, DYNC2I2, DDHD1, OFD1, JADE3, PRPF8, PDZRN3, RASGRP1, ZMYND11, OPTN, GRAMD2B, AGGF1, MAPK8IP1, MINAR1, LCA5, IQUB, NRF1, PHTF2, JADE1, FBXO38, SACK1D, INSYN2B, CFAP91, ZBTB14, PABPC1, HMBOX1, AMBRA1, AMOT, FAM117B

Column: pcbi.1005885.s001.docx-0-Gene_name; pcbi.1005885.s010.xlsx-Sheet1-S4_Table_Experimentally_validated_LC8_binding_motifs
Caption: core binding motif was taken as 8 amino acids (S1 Fig; for details, see **S1 Text**)  Supporting information.(DOCX)  Click here for additional data file
Genes (6): CCSER2, IFFO1, CIZ1, CCDC66, MPHOSPH9, ZMYM4
